Paper: PMC2504761
Gene lists read by software from the paper's tables and supplementary files (Rummagene). Names were converted to human gene symbols, whatever the organism studied; row order is not kept.

Column: v1.xml-Table_I-Primer_Name
Genes (12): BCL2, CD19, CD22, EBF1, FCER2, HPRT1, ID1, ID2, PAX5, SPI1, SPN, TCF3
